Paper: PMC11370593
Gene lists read by software from the paper's tables and supplementary files (Rummagene). Names were converted to human gene symbols, whatever the organism studied; row order is not kept.

Column: nihpp-2024.08.22.609230v1.nxml-Table_1-GWAS_LOCUS
Genes (14): APP BIN1 BLNK CASS4 CLU DOC2A PLEKHA1 PTK2B SHARPIN TPCN1 TSPAN14 TSPOAP1 WDR12 WDR81

Column: media-4.xlsx-iMg-GWAS_LOCUS
Genes (11): APP BIN1 BLNK CASS4 CLU NTN5 PLEKHA1 PTK2B TPCN1 TSPAN14 TSPOAP1

Column: media-4.xlsx-iMg-GENES
Genes (9): BIN1 BLNK CASS4 EPHX2 GPAA1 MS4A6A PTK2B TSPAN14 ZNF518A

Column: media-4.xlsx-HMC3-GWAS_LOCUS
Genes (6): CASS4 DOC2A KAT8 MAPT TPCN1 WDR12

Column: media-5.xlsx-RNA-seq_DEG-gene_name
Genes (67): AARS1 ABCA12 ACER2 ACTA2 ADGRL4 ADM2 AHNAK2 ANTXR2 ASNS ATF4 BTG2 CARS1 CD109 CD82 CDH10 CDKN1A CEACAM1 CHAC1 COL7A1 CSF1 CXCL8 DRAXIN ENPP2 FAM13C FAS FBXO32 FDXR GDF15 GJA5 GPT2 INPP5D JDP2 KCNH7 KITLG MDGA1 MDM2 MTHFD2 MYO7B NRP2 NTN1 PADI3 PADI4 PAG1 PCK2 PHGDH PODXL PPME1 PSAT1 PSPH RAC2 S1PR3 SAT1 SESN1 SLC1A4 SLC6A9 SMOC1 SOX9 SSTR1 SULF2 TP53I3 TP53INP1 TRIB3 TRIM55 TUBB2B TUBE1 UCN2 UCP2
